Paper: PMC5780174
Gene lists read by software from the paper's tables and supplementary files (Rummagene). Names were converted to human gene symbols, whatever the organism studied; row order is not kept.

Column: mmr-17-01-0932.nxml--Symbol
Caption: gene predictions and was detected by both RT-qPCR and microarray analysis (Fig. 3 and **Table IV**)  Predicted target genes of hsa-miR-223-3pUSP16CD164SLC23A2SLC4A5BRMS1LWSB1MPP7NFIAZFHX3DTX4WDR62HLFMYH10IL6STFOXO3TOMM70FBXO8PURBPHF20L1PRL
Genes (21): ACVR2A, AKAP6, AMOT, ARMC1, ATP7A, BRPF3, CLSTN1, EPAS1, EPM2AIP1, FOXO1, LELP1, MED29, PRKCE, RAB10, RBSN, RNF144B, SIAH1, SLC37A3, TBC1D4, TCF4, ZNRF3

Column: mmr-17-01-0932.nxml--Symbol_1
Genes (21): ALCAM, ATP11A, ATP2B1, CALML4, CDH12, CDKN2AIP, CFTR, CNOT2, DENND5B, DUSP10, FUBP3, KPNA1, MFSD6, MKNK2, OLA1, RALA, RAVER1, RGS2, SDC2, SYNCRIP, TARDBP

Column: mmr-17-01-0932.nxml--Symbol_2
Genes (20): BRMS1L, CD164, DTX4, FBXO8, FOXO3, HLF, IL6ST, MPP7, MYH10, NFIA, PHF20L1, PRL, PURB, SLC23A2, SLC4A5, TOMM70, USP16, WDR62, WSB1, ZFHX3
